Paper: PMC5894672
Gene lists read by software from the paper's tables and supplementary files (Rummagene). Names were converted to human gene symbols, whatever the organism studied; row order is not kept.

Column: ott-11-1849.nxml--PNET_fetal_PPI
Caption: Top 20 nodes with higher topology scores in the PPI networks are shown in **Table 1**  Top 20 genes that are evaluated by degree centrality, betweenness centrality, and closeness centrality in the protein–protein interaction (PPI) networks of differentially expressed genes (DEGs) in primitive neuroectodermal tumor (PNET) vs fetal brain and PNET vs adult brainNodeCDK1AURKBITPR1E2F2CDC20MAD2L1BUB1BBUB1KNTC1UBE2CCDK2CCNB2PRKCECDCA8EZH2KIF11PTTG1DESCCNA2SMC4
Genes (20): CAMK2B MAD2L1 SST CENPN AURKA ADCY1 GRM3 BUB1B CDK1 GRM2 ADCY8 CNR1 CENPF BUB1 ADCY2 NDC80 CENPE NPY SSTR1 CDC20

Column: ott-11-1849.nxml--Unnamed_2
Genes (20): CDK1 AURKA ADCY2 NPY BUB1B PRC1 MAD2L1 PRKCE SST CDC20 RAC3 CAMK2B VIP GRM1 BUB1 ADCY8 CCND1 CENPN ADCY1 CCK

Column: ott-11-1849.nxml--Unnamed_4
Genes (20): ADCY8 CCNA2 CDK6 CCND1 CDC20 PRKCE ADCY2 PTTG1 MAD2L1 AURKA UBE2C KNTC1 PRC1 KIF11 BUB1B CCNB2 ADCY1 BUB1 FBXO5 CDK1

Column: ott-11-1849.nxml--Unnamed_6
Genes (20): TPM2 CDC20 MAD2L1 AURKB TPM1 MYL2 CDK1 CENPE TCAP MYH6 TNNT3 TNNI2 ACTN2 NEB BUB1B TNNC2 MYL3 MYL1 CDK2 BUB1

Column: ott-11-1849.nxml--Unnamed_8
Genes (20): HDAC2 ADCY1 EPB41L1 PRKCE ALDOA ITPR1 MEF2C ACTN2 ADCY2 DNM1 STXBP1 E2F2 CDK1 GNAO1 CACNG3 CAMK2B DES AURKB CXCR4 HSPA2

Column: ott-11-1849.nxml--Unnamed_10
Genes (20): UBE2C CDK1 AURKB CCNB2 BUB1B CDC20 EZH2 DES MAD2L1 BUB1 KNTC1 CDK2 PRKCE E2F2 CDCA8 CCNA2 PTTG1 KIF11 ITPR1 SMC4
